Paper: PMC4632957
Source: Rummagene, which extracts columns of genes from supplementary tables. Genes are given as human symbols even where the study used another organism, and not in the table's order.

Column: phy20003-e12588.nxml--Probe_name
Genes (6): NLRP3, IL10, IL1B, PYY, HPRT1, TNF
